Paper: PMC9347279 (part 2 of 3)
Source: Rummagene, which extracts columns of genes from supplementary tables. Genes are given as human symbols even where the study used another organism, and not in the table's order.

Column: media-2.xlsx-TableS3-Unnamed_2; media-2.xlsx-TableS4-Unnamed_2
Caption: old on average, 58.7% men and 67.8% of African American ancestry (Table 1 and **Table S1A**)
Genes (2158): RERG, PPM1D, MFAP4, OIT3, ARF1, PAIP1, BRF1, LCN1, GORAB, USB1, CAV2, CAB39, NRG3, NRSN1, MAPK1, ACAT1, EMC8, RRAS2, ITM2B, BCAT2, RAMP1, CDC37, CEMIP2, SUFU, OLFM3, SFRP1, ELL2, ANXA11, GMEB2, CD93, MCM6, LIF, EEA1, SFXN5, TNFRSF11B, EBI3, TNF, GP1BA, UBE2K, LRIG3, ADM2, COPE, VAPB, INSL4, SGK3, VASN, NCR3, PTGS2, PCSK9, NPS, HNRNPD, IL17F, HHIP, C5, HIPK3, CLIC2, MYOM2, OSMR, CCL27, KIN, HK1, DDX23, VCAN, SUGT1, COPS7B, VOPP1, TRIO, STAR, L1CAM, SRSF7, CHFR, CEL, NUDT3, YIPF6, S100A12, DKK1, OLFM2, DUS2, CLMP, CCL15, ASGR1, SPARC, NSDHL, NR1D2, IRF4, MVK, TRIB2, TYK2, CER1, CCL19, JMJD6, FKBP6, TIMM50, RFNG, SHBG, GPX7, PGK2, DRGX, EGLN1, KLHL7, APLP2, STAU1, CNMD, SPTLC2, PXYLP1, PNMT, TNFSF10, PVRIG, GDNF, BTK, FOLR1, CXCL5, ARL4D, CAND1, VAV1, CD5, OSTN, PIN4, SELENOH, STAB1, RAB5B, DCK, RGS7, UCHL5, HEPACAM, BDH2, GRN, TNFAIP6, LRP1B, MYSM1, POLH, TREX2, CETN2, DTD2, SUMO3, DOK1, SCMH1, RIPK2, IL31, CFTR, CD37, CTRC, PNKP, STAP1, FCN2, MXRA7, DOCK9, HCK, CUBN, B3GALT4, TENM2, OCRL, IFNA1, KIF22, CHST5, ITM2A, MMP16, IDH3G, UFM1, NDST1, ENOX2, UBE2T, DPY30, BARD1, TIGIT, CPN2, NETO2, SBDS, MMP9, GPNMB, FERMT3, AIP, CNTD1, PKP2, ACTN2, IGF2, METAP1, CD46, RPRD1B, SLIT2, PRND, CNTN1, BTLA, C14orf180, DRG1, MEF2C, PDK2, UCK2, COMMD7, S100A13, NADK, KAT2B, AXIN2, CNGA2, TBCA, FANK1, GPHA2, LDLRAP1, MMP3, RAB4A, DPP10, TNFSF13B, VRK1, EHF, GMFG, TRH, BACH1, TPRKB, HCN1, HINT1, IL32, AREG, FNDC4, MIA, IRAG1, MATK, STAU2, FETUB, ERCC4, NR4A1, KYAT3, CCL7, RARRES2, BLOC1S5, TRABD, PSG3, TIMP4, CISD2, TBPL1, ERBB2, WDR5, ETS2, CD63, SKIL, VNN2, NCF2, CDHR1, PTN, TEC, TLR5, ISL1, IL36A, RELL1, UST, TPSG1, ISCU, RTP4, LDHC, HEY1, DDX25, KLRG2, NOVA1, EVPL, TGM1, LRIT3, RSPO4, TIMP1, RBM3, RPIA, AIF1, IL22, MMP13, ACP5, VSIG1, TRADD, MSH2, S100A5, PRDM1, NMRK1, CD59, APLN, MTPAP, LAIR2, ISG15, THBS4, CLIC1, SPSB1, TFPI, PABPC3, STX1B, WFDC8, SCO1, ASIC4, BLK, CNTN2, VAMP2, PDE4D, CCL28, TENM4, CD83, PBRM1, APOL3, RCN3, PXDC1, HRG, IL27RA, USO1, COMP, TF, KITLG, IL9, STX18, NUDT16L1, MYO6, MCTS1, VAT1, HSF1, CD44, NAB1, IGBP1, EFEMP1, MMP2, NET1, GRB7, GRK2, ARL6IP5, FGF10, PTGR1, SOD1, MTHFSD, ELMO1, PDCD4, GMDS, BATF3, BDP1, CCT8, IBSP, RBM23, RBM24, ACBD6, SERF2, C1RL, FIG4, SHC2, KIF1C, NCAN, SBSN, IQCF1, IRF1, SRP19, RAB31, MGP, CPVL, FMOD, ASPH, ADAM7, NUDC, TCEA2, GBP6, APMAP, GLCE, RFFL, ZNF18, DCTN6, TXNIP, LEAP2, IL13, PRDM4, IRF2, IL18, MYL6B, CBARP, MTFR1, EPHA7, ALCAM, TNNT3, PTPRD, CALCB, ESRRA, DYNLL1, CUL9, ISM1, GPC5, ALDOB, GOSR1, NCK2, HINT2, CELA1, RBBP9, ERO1A, CRADD, TMOD1, CD300LF, LIPK, ACLY, STUB1, STX4, ARSK, NAGPA, IL22RA2, TNFRSF21, LRRN1, MOCS3, THSD1, ZNF34, MYB, CCL14, RBM22, CHKB, RELL2, CHP1, EXTL2, PPCS, INSL5, LDLR, ARHGEF7, RPS6KA3, SYN3, PTPRU, MYOM3, TANK, DPP7, CCL1, GCSH, TBXAS1, LAT2, DMBT1, MED4, GLTP, ALDH5A1, PDCL2, IDS, SPRN, WFDC3, MSMP, NAGK, TIAM1, TSSK2, IFNA7, ERMAP, CTLA4, CD248, LRP10, RAB21, MYZAP, SUDS3, MDGA1, ANAPC10, TMX3, NUTF2, MGAT2, PTH1R, DEFB4A, SNPH, CILP, RAB2B, VLDLR, ENTPD1, SVEP1, LAMA4, MFNG, JAM2, CBX1, SYT7, PENK, GSTM3, VASP, PLA2G2A, ADGRB3, UBTD2, DLD, EEF1D, EYS, STX10, NUDT9, OSTF1, ENAH, PAK4, MTMR1, RGS5, AMD1, STX12, RAB6B, NECTIN4, DDIT4, SULT1C2, GCKR, CRCP, IFNLR1, PXDN, ARL11, VAMP7, NEK7, SYNE2, CMBL, ARF5, BAG5, WNT5A, S100A14, MILR1, MMP17, ATAD1, BNIP3, FSHB, GLRX2, CTCF, EFS, COX5A, CCL25, MANF, LIPN, LGR5, PMM1, CARD9, SUOX, PELI2, WWP1, GFRAL, ISOC1, CDKN3, ST6GAL1, MMP10, CPT1B, NR1D1, RHOC, PRDX4, FUT5, PEX5, PABPN1, FGF19, SGTB, SDF2, VAPA, PCSK1, GCNT4, PFDN5, PPIL1, SPINK1, SIAE, FABP2, OTUB2, RBM46, CD7, ELAVL1, CNDP1, CCL17, MICU3, TLE5, MNX1, MAZ, DHX8, LTBP4, CHST1, ADAM12, NOP16, MATN3, LSAMP, MUC16, EIF3J, DUS3L, NELL2, PIM1, MAGOHB, NT5M, EPHA4, FOXM1, RFK, LY75, GRB14, ZP4, STAT1, OPCML, HYAL1, TBCE, CCL2, CD1A, UBE2B, HERC1, ATL2, DENR, HAO1, NSF, BTG2, TNFRSF14, GPC4, RRAS, PIGR, CD1D, FCER2, PBK, GMPR2, TTC17, PSG1, CLSTN2, STK16, TCTN2, ACADM, ACADS, SPTAN1, SAR1A, THOC1, SULT4A1, RNF8, SPOCK3, BCL2L11, APTX, COQ8B, S100P, IRF6, LCTL, TINF2, COX5B, CINP, OPRPN, PANK3, CRTAM, SMAD1, FCGR1A, PI15, PPIB, PDXK, DLG2, ARL1, CSF3R, DAPK1, LYG1, SATB2, FGFR4, CALB2, GSTT2, SHC1, LYG2, NHEJ1, LECT2, RTF1, PSIP1, EPDR1, NRG4, IL17B, PKDCC, VPS25, MRE11, PRG4, TOX3, INSR, DLX3, OSM, SNRPD3, PDE4A, PRPS2, SYT8, NAB2, BUB1, JAG1, COX6C, IGFBP1, LRRC4C, COCH, CELF2, GLRX3, GALK1, VSIG2, GOLM2, QPCTL, CRP, ATG3, ASPA, NBR1, VEGFD, CABP7, PLS3, PSG8, TNFRSF17, BPNT1, DHX9, FYN, HMOX1, FBXO3, ECH1, GTF2I, IDI2, DLX4, AQP4, CBX7, SPINK5, CSNK2B, KLRC1, EDF1, NR1H2, XG, EMID1, KPNB1, ROBO1, NPPA, FBXL5, FGF17, RAB17, TWSG1, OVCA2, SUN3, FIBP, MSMB, G3BP2, TAPBP, ACYP2, TCEAL1, NEFL, KLRC4, EHD4, TBCB, PDE9A, CLCA2, TNFSF18, ATP4B, SETD2, NFU1, SPIN1, SLC30A3, NEGR1, LRTM1, CAV3, ANK2, MFAP2, GPX5, PECAM1, CXCL10, TTL, RAB1B, ST8SIA6, FTMT, BGN, GRID2, BRAF, GDF2, AGO3, RFESD, LIN7B, GPC2, SYT17, VWC2L, FKBP7, ECI2, NPTX1, CENPV, GRHPR, OAS1, RBBP6, ADA2, NOTUM, LZIC, RBFOX2, CBL, CCN6, MPDZ, RBM39, DDAH1, IFNA5, BCAP29, MRC2, MMAB, PUF60, KISS1, ADGRE2, CNOT1, SECTM1, AURKB, ADH5, SUMF1, SPG21, LGALS13, ARF6, UNC5A, GATM, SPHK2, BAD, PAK5, PDPK1, IGFBP7, S100A6, PTGES2, RLBP1, KYNU, HNRNPM, CHI3L1, HSCB, STAT3, PDE5A, FAM107A, NAGS, PAWR, CNPY4, TMCC3, NEDD9, DOK2, RND1, ISLR2, PTPRH, TRIL, REG4, PNPO, CD79B, CST8, CHL1, DGCR6, LRFN2, MTHFS, P4HA2, HK2, MSRB3, HHLA2, EPHA5, XPNPEP1, TCP11, ACTN1, ARL9, MLF1, SAXO6, CEBPB, IL3, PSMD5, EDDM3A, DIDO1, PSG7, HGFAC, ITM2C, PQBP1, FER, CD5L, DCXR, LBP, PTP4A3, GAA, LILRB1, RAMP3, SPDEF, PRG3, BAG4, PSMD9, DCAF5, VSIR, HBZ, BMPER, NPL, MUSK, BRD4, PDCD5, GPN1, POFUT3, MEPE, LAD1, CNOT9, TPP1, SENP7, NENF, TNFRSF8, ECM1, SSU72, AGGF1, SOS1, PPP1R3A, PALM, SULT2B1, ATP5PF, FOLH1, HMGB3, NCOA2, BET1L, TMEM106B, GRAP, RGS18, NMS, MYG1, CRLF1, PARVA, FGF23, OAF, ITCH, SIRT2, PLVAP, STAB2, FATE1, UBE2S, PLOD3, SMYD2, BRD1, MCF2L, BCL6, TCL1B, ERO1B, EEF1B2, TERF1, TBK1, MSRA, BPHL, CANT1, TMOD2, CD81, LRCH4, KCNIP3, SCN2B, CDYL2, TCEA1, SPEF1, SLPI, BPI, GNPTG, SOCS7, GLP1R, CCM2, LYPD3, CD9, ACADL, NMT1, PSG2, PTPRR, IGF1, LMOD1, DBNL, BOLA3, C9, HGF, BTNL3, HMOX2, NDRG1, ADRM1, ELK3, HAVCR1, HEMK2, SLC14A1, PDIA6, GNS, AGAP2, AIF1L, GFER, FCMR, CSRP2, NLGN2, SYT2, MID2, FOXJ2, TPSB2, STOM, GGH, SAT1, FRS2, JUN, MEMO1, CLK2, IL36B, ICAM4, MXI1, MIOX, CHST6, ABL1, ENDOU, KCNF1, ING4, EDDM3B, IDUA, HGS, GKN2, RELB, P3H1, CKAP2, PYY, TPST2, ZHX3, ERCC1, OSTM1, ITIH5, MMP12, HBD, KMT2C, GDF5, SMTN, SMOC1, ASB9, CRKL, EGFL6, PDRG1, BCAM, SCO2, RXFP1, TPK1, SERPINA5, CLIC5, BAG3, TAF10, PRPS1, DAPK2, GMFB, TRIP10, BCCIP, SERF1A, OLR1, CSDE1, LY9, LRPAP1, MYRF, IGFL3, LY86, PDE1A, GIP, NLGN1, UNC5B, NTM, EVL, FSTL3, WBP1L, FKBP3, SNX17, DPEP1, BRDT, SLC12A7, NIT2, SOST, FAHD1, CAMK2D, STC2, SOX2, LRP4, RUFY1, NPTXR, FCRLB, IGFBP6, PYGL, FCAMR, RND3, ATL1, UBE2N, RGS19, IL2, CAMK2A, NXT2, ATP5PO, SLIT3, CHEK1, TFF3, CD3G, RAB18, FSTL5, LCAT, PTK2, IL36R, PRR16, SLC30A5, HAGH, LAT, FAF2, SMNDC1, TBX22, BLVRB, SYF2, CELA2A, CDY1, IGFBP3, NCALD, AGR2, PLAAT4, GSTK1, CD300LB, DHFR, GP5, PSME2, APEX1, SUSD1, TNS2, AGTPBP1, CFHR4, CD47, ARL2, ATOX1, MUL1, KIFBP, RRAGC, WFDC2, BAGE3, SPARCL1, CCL20, GGA1, DTX3L, NR3C2, ERBB3, CPXM1, SYK, HNRNPF, USH1C, PCDH9, UBE2I, IER3, FURIN, RORC, FOLR2, FGF9, SSRP1, IMPA1, ART4, PTPN2, PCNP, COLEC12, ACOT8, SYT9, ATF6B, PRLH, FREM2, ITIH3, ELF5, TCF4, MPZL1, NAIF1, C1QTNF5, SCG3, PMVK, HRK, IRF9, QSOX2, BMP15, RSPO3, ALDH2, LDHA, IL6, RAF1, ALK, CDK16, LGI3, HLA-DRB3, EHMT2, DCLK3, IQCF3, ASCC1, RMI1, INSL6, IL24, DGKB, NPLOC4, LAIR1, PPT1, NMU, ROBO2, CCN1, TBP, GPR26, SNX3, FCRL3, CTRL, PYDC1, PA2G4, LOC102724197, CLIC4, HSD17B10, MBD1, JAK2, HSPB6, POMGNT2, BID, PDCD1LG2, PXDNL, NTMT1, BMP10, IGFALS, LRRK2, SFRP4, TRAF4, ADH7, RGS10, CTBP1, FUT8, NCAM1, PAK3, IGLL1, ACBD7, DAPP1, NAA10, CAPG, VPS4B, SIGIRR, IL26, C1D, HERC5, THYN1, ZPBP, GALP, PPME1, FIS1, INSRR, SULF2, CGB2, POTEG, CD3E, TRAF1, BST2, KLRF1, ZNF10, RET, BMX, TTC1, RBL1, HTRA2, ZWINT, RAC2, AGAP3, TIMD4, GULP1, SGF29, VAV3, EGF, KCNE3, GDF15, CCN2, OSCAR, KIF3A, BPTF, DSC3, ITPKC, UBE2C, LYVE1, AMH, MYNN, G0S2, NMB, MANBA, KLRC3, POMC, BATF, GSTT1, RAC1, NNMT, SMAD3, PTH2, ERAP1, SYT11, OBP2A, PAPPA, MARK3, ASAP2, RAN, PCDH8, PSG6, CXCL13, MAT2B, GFRA1, DVL2, UNC5C, FANCL, KIF23, CREG1, SUSD3, ARHGAP45, RDH16, UFD1, CSNK1G2, CCL23, IL17D, IGSF8, MFRP, GBP2, DPP4, HPRT1, CSN2, LIMA1, MPZL2, RBBP4, ASGR2, PTGFRN, CD68, TNFAIP3, PEF1, POLI, TLR1, RAB5A, TPPP2, FGF20, PPA1, ATAD2, DLL3, CHRD, EIF5AL1, DYRK3, RGS4, RAB32, RAC3, NXT1, CPB2, SELENOS, CSRP3, SEC13, ADH1B, SFTA2, TPST1, TFR2, EPHB3, EIF1B, ANXA13, HK3, CSF2RB, MRS2, HLA-G, MAPK14, FABP6, HDAC2, FUT2, CPLX2, H1-10, ASTL, SV2A, PABPC4, S100A3, DNER, ADGRG2, CHD7, NDRG4, TLR2, CD177, CCNB2, G3BP1, ZNF592, IDE, DUT, TEX29, FANCF, PHGDH, RPN1, ILF2, ATG4B, RGMB, SPINT1, WWOX, CLINT1, DSC2, TGIF2, ARSB, TNMD, U2AF2, ORC6, STK24, ING1, EHBP1, GREM2, JAM3, EDAR, PHF3, SMR3A, RPP30, FABP1, BPIFA1, RNF41, RALA, TENM3, BOC, ADK, ACP7, ERP27, PFDN1, REG3G, POTEM, CISD1, PATE1, ACAD8, CSK, MFGE8, AMPD2, TIAL1, MTMR6, BTNL8, TNFRSF12A, PSD2, FGF4, JPH1, MAP3K3, NANP, FLRT2, CNTF, XRCC1, SULT1B1, DDOST, SPOP, FKBP2, ATF6, TAF15, DLG3, EDIL3, NACA, LCN8, CHGB, MRAP, PROK1, GOLM1, IDI1, PRKCA, AZGP1, CNPY3, CDC42BPB, MUCL1, CDC42BPA, RS1, DHRS9, GPD1L, P4HA1, ASF1A, YBX1, PPM1L, HABP4, DPEP2, C2, MAPK3, FXR1, ZFP91, WNT3A, SELENOM, MAFG, DLK1, GPCPD1, CYTIP, CBX3, HDAC8, ITSN1, RAB7B, RAB2A, FGR, ELL, TGFB1, TYRO3, DHX58, ASAH2, MCEE, DDX46, CNN2, GNAI1, NXPH3, ZHX1, NMT2, TMOD3, EID3, TMEM9, MXRA8, TNFSF12, MFAP1, LYZL2, PDILT, PTX3, CRHBP, SAP30, STAT6, DCP1A, IFIT3, NCKAP1, ECEL1, SLIT1, RBM19, TIMM21, PTGR2, COL4A5, LAMP1, GLYAT, CSF1, ROBO3, WSCD2, FGF6, NPTX2, CALR, SOAT1, SNX5, MBD4, CTSE, TESC, CD69, ETFA, TPT1, ATG7, TEAD4, RAB5C, DLK2, ST3GAL5, GP6, POLR3F, NXF1, ROCK2, NR1H4, MMP19, ADH6, PDCD6, SNRPD2, DCUN1D2, ITPKA, AFP, RNPC3, FCRL5, PEA15, NIPAL4, STX8, TIMELESS, LGMN, BCAR3, CDON, SCAND1, DAO, PURA, CIRBP, XDH, FGL1, FSTL4, VAMP3, MMGT1, NUCB1, ATXN3, MCL1, FOXC2, SGTA, MYCBP, LOXL3, LCK, PAK6, PKN1, RUNX3, BPNT2, ARMC5, NRG2, SERPINF1, AS3MT, COL11A2, PGLYRP2, BAG1, SCARF1, PTGR3, WNT11, LST1, ACE2, TMUB2, SIT1, ESAM, SNTB1, PLD3, TLR3, CDHR3, HECW1, CDKN2B, UBL4A, PDIA5, UBD, CCL13, GCNT1, DCTD, FCRL1, CUL3, LRFN5, CHMP3, ASH2L, CAPSL, CAMK2B, NPDC1, EDC4, RBM17, BHMT2, PDZD7, OMD, DNAI1, RMDN3, GGPS1, FGF18, QDPR, NAAA, OTC, ASPN, LCMT1, IFNA6, TRIM3, PTS, TRA2B, SLAMF8, CD48, PGP, PIAS3, CALY, TLL1, RAB14, ANGPTL8, CASQ2, RGS8, NAT14, UTS2B, LNX1, JPT1, CBS, DDIT3, NCF1, OXSM, TMED2, WIF1, MEOX2, AGER, PNP, NRIP3, CD8B, MRAP2, CTRB2, IRAK4, MTAP, MAGI2, RYK, DEAF1, CAMK1, GAN, CSAG1, DNM2, CAMK1D, MDGA2, CSDC2, PSME3, CETN3, ADH4, GPC6, CRNN, GMPR, GDF10, RIC3, FGFR3, NLGN3, MREG, EGFR, BTC, WFDC1, CSMD2, CD27, NPTN, EPHB1, LRP12, ASH1L, TACO1, BRPF1, ULK3, ERAP2, EPHA3, GSTM4, HGD, GNAI3, CLCA4, HDHD2, PPID, ARF4, TEAD3, TBL2, PRRG4, RHPN2, CD320, MADCAM1, TPMT, PTPN6, ABL2, CDCP1, HIBCH, SOD3, SMC3, ARL8B, SLMAP, ESRP1, ASPG, KLRB1, FCRL6, SNAI2, A1CF, MECP2, CDSN, VAMP4, VBP1, RRM1, HPSE, ZNF23, RAP2A, UFC1, ADH1A, CCPG1, TFF1, BLMH, AP1S2, RHOG, THBS3, DEFB103B, JTB, FAAH2, NMI, MMP20, BAG2, ACSF2, PAX4, AP2A2, DOC2B, SRXN1, XRCC4, LYPD1, NDE1, DECR2, FGF22, GNPNAT1, VTI1A, PELO, STMN3, IGFBP4, UPP1, DUS4L, ADPRH, GPI, SHC4, PCSK7, SNX8, TXLNA, DCUN1D5, CD109, ARL5A, S100A11, MATN2, DERL1, DECR1, SF3B4, STK17B, CD80, GALE, LRP2, RHOB, IAPP, ARL6, NANOG, PLCG2, S100A16, MICA, DIABLO, PSMG3, DOT1L, JAG2, SOCS3, CD70, PECR, TBX5, SIRPG, PURB, DEPP1, BACH2, TES, NT5C, OMG, LRP8, EQTN, HNF4A, SCIMP, DNPH1, IFIT2, STX3, CFC1, PIR, ADGRF1, EFNB2, SYT5, RGMA, FUT9, CPLX1, BOLA1, IDO1, EIF4H, EFHD1, PRSS3, PSMD4, FOLR3, DLG4, CBLN4, SURF1, VAMP1, NPFF, HEBP1, NGRN, EIF3G, WFDC6, TGM4, TUFT1, ARAF, BLNK, RAB26, PPP1R2, COL4A3, PSAP, NCAM2, ZNF41, NAMPT, FJX1, STMN4, NODAL, CEBPA, IL10, VPS29, PSORS1C2, ARRB1, ERBB4, ZAP70, VPS4A, TWF1, DDX6, DCUN1D3, ERH, GSTA4, ADPGK, ARL3, SERPINE1, ROBO4, PIAS4, PSG9, FOXL2, NFASC, GOT1, ETNK1, DHH, MCCD1, UBE2F, LRRC3, ILF3, UGDH, UCHL1, S100A2, MPP7, FSTL1, CUTC, SAT2, DAG1, PTPRS, SMOC2, ASIP, KLC1, SFTPB, SNRPA, PDE7A, CYGB, PDGFD, RIGI, SATB1, TLR4, NIP7, TSSC4, FCAR, BCL2A1, CFHR2, WNT7A, OLFM1, GFAP, SRA1, GEM, ETV5, SDSL, AHSA1, NRBP1, LRTM2, IRAG2, MAP2K1, EWSR1, PTK2B, WBP2, CILP2, FAM3D, TSSK1B, RNF43, ZPBP2, OBP2B, HMGB1, NLRP4, SIRPA, CUL4B, UBXN4, PIANP, RAB3C, NCK1, PLAAT3, GCDH, INSL3, S100Z, SMAD2, HCAR2, ROS1, ARL5B, SEZ6L, RGS3, CCDC80, VEGFA, DIRAS3, LRIG1, CARTPT, SAP18, ERN1, THTPA, CUZD1, NXPH1, CD2, MFN1, NID2, TARBP2, CD226, RAG1, ANXA9, CLCNKB, RPE, FST, SEMA3A, SUMF2, PPIE, TRAT1, NUP98, GSTZ1, CSF2RA, PSME1, TTC9B, NDRG3, RAB13, GPX2, MRPL58, A2ML1, JPH4, SCN4B, GDF7, CRIPT, MYOC, PMS2, AP4M1, GAS1, NEO1, SPART, TSLP, LARGE1, METTL1, PATE4, TNFRSF18, ENPP7, NDC80, PDGFRA, PRKACA, DLL4, P2RX6, FADD, SPON2, PLA1A, PHEX, PDE6D, SYT4, CSPG4, CD55, DEFA5, GATD3, TCL1A, GRB10, STMN2, GRID1, KDSR, GBP1, ARF3, SMAD4, CXCL14, SVIP, AP1G2, EDA, S100A7, C1QBP, IVD, ADGRG1, GAS7, CBX5, MYCT1, LSM1, MARCKSL1, GDF11, KCTD5, MOG, TSN, NEURL1, LRIT2, RETN, C1QC, MAX, IFNA8, EDA2R, WASF3, RNF24, PIP, NPR2, LDOC1, PFDN2, TIGAR, OMP, ENPP5, TNFRSF19, PSG4, CRK, ENPP6, IGFBP5, CD86, HOGA1, IL15, FAM3B, NEFH, CUL1, QKI, MTCP1, PNOC, IL36G, MMP7, PPIC, PLOD2, CHAD, ETHE1, VWA1, RRBP1, TNFRSF13B, PF4, KERA, MZF1, MMP14, MMEL1, WWC1, RORB, TMED4, PTK6, G6PD, S100A4, SSPN, NATD1, WNK3, CCNA1, HERC4, PLEK, CHST3, PGM2, CD244, FAIM, SKP1, RAB3B, CKAP4, PCBP1, HTRA1, MICU2, TSR3, AIFM1, CHST4, MANEA, HSPA9, FOXO3, SMPD1, RHOD, GRIA4, NTNG1, CRIP2, PGM1, PLD5, UCMA, CCT5, MMP8, PSD, IL6R, UBE2M, CASQ1, UBE3A, CXCL17, JPH3, LEMD1, CSMD1, SRP14, IMPA2, GSKIP, FGF3, FLII, VWA2, TRAPPC4, CFHR3, NISCH, COXFA4L3, GGA3, RNF13, BDNF, HMGB2, VWC2, STX2, SIRT5, TIMP3, DCUN1D1, PLK1, CENPW, PTK7, BST1, C1QL1, ENPP2, PDE3A, GCH1, GLRX5, MYC, BECN1, ROR2, CD209, MATN4, MFAP5, SERPINB4, VDR, DSCAM, MBL2, MDM4, RASA1, GHDC, IL11, HMGN1, CELA3B, HMGA1, HSPA13, COG8, GLIPR2, IL17C, NELL1, PTPRJ, PLCG1, GREM1, DTX1, POLR2J, BCL2, RNF34, SPINT2, ACE, BRAT1, RAB1A, NR5A2, CHIA, UCN3, CLN5, GNMT, NLRP1, MSRB2, SFRP2, DKK3, SRSF6, SRC, PYCR2, ELK1, SLTM, MGAT1, IGSF3, TLN2, KCNG4, CBR1, FGL2, EMC1, WFDC5, C6, HNF1A, PIN1, PSG11, ZPLD1, SAA2, HMGA2, ADAMTS5, FEV, SUPT20H, AGR3, C1QL2, RFXAP, HDGF, SCARF2, NAP1L4, UXS1, GSTA3, RAD1, TFAM, LSM4, CBLN1, PCLAF, CERS5, SUMO2, ROR1, LRFN1, PLA2R1

Column: media-2.xlsx-TableS6-Unnamed_3
Caption: old on average, 58.7% men and 67.8% of African American ancestry (Table 1 and **Table S1A**)
Genes (86): PLXNA4, CTSG, VIM, UPP1, MFRP, ANGPTL4, SMIM9, FCGR1A, KLK7, IL33R, H3C1, SLITRK3, VWA2, IFNA8, H2BC21, CXCL14, TGFB1, NDUFV2, CELF2, APLP1, KRT7, CDC42BPB, HMOX2, CLEC7A, CCL27, SOD1, HOPX, NCAM2, CAPG, NXPH1, IL1RN, CMA1, PLA2G2A, ALOX15B, ANGPT4, SULT1B1, SOD2, DLX3, NBL1, KRT1, DNASE1L2, ADAMDEC1, IL6, GFRA3, MED1, H2AZ1, RBBP5, RBM39, BMP10, CCL22, APOA1, NEFL, MYL7, GGPS1, SFN, CLSTN1, GABARAPL1, PGLYRP2, GDF9, SERPINB13, HLA-G, ANAPC10, BSG, MZF1, STC1, CSF1, TMEM87B, GNS, SLC26A7, DCN, PRKCZ, CD4, HDGFL2, CLSTN3, NAGPA, MMP17, PFDN2, IGDCC4, GABARAP, AGRN, IGFBP4, ADAMTS1, TMX3, LST1, H2BC26, CARD19

Column: media-2.xlsx-TableS11-Unnamed_5
Caption: old on average, 58.7% men and 67.8% of African American ancestry (Table 1 and **Table S1A**)
Genes (55): SAA2, CDH5, COL20A1, RLN3, IL27RA, NTM, GLIPR1, RPS3, CFP, NPTN, UNC5D, VIT, SCGN, FAM171A2, CXCL6, MPZ, GRID2, SERPINB13, JUND, SPINK5, ISLR2, CD33, PMEL, FMOD, RNF8, GDF2, ZPBP, ESM1, IL4R, SNRPD2, MSMP, NAB1, CLSTN1, SPINT1, SHH, LILRB3, GSTP1, PSAPL1, PLXNA1, HEPACAM, PENK, ASB9, PPA2, EPHA4, ENG, FGF9, EGFLAM, NOTCH1, OMG, ITIH4, PCDH9, PABPC3, PRRG1, PIP, C6orf58

Column: media-2.xlsx-TableS15-Unnamed_1
Caption: old on average, 58.7% men and 67.8% of African American ancestry (Table 1 and **Table S1A**)
Genes (18): TAC4, LRRC37A2, NUCB1, NSF, DLX3, FOXP4, ICAM5, ICAM3, ICAM1, OAS1, LZTFL1, TYK2, MAPT, HSD17B14, ABO, FDX2, PLEKHA4, ICAM4

Column: media-2.xlsx-TableS16-Unnamed_5
Caption: old on average, 58.7% men and 67.8% of African American ancestry (Table 1 and **Table S1A**)
Genes (6): FAM3D, ADAMTS13, KDR, CD209, FLT4, ISLR2
